Paper: PMC11929482
Source: Rummagene, which extracts columns of genes from supplementary tables. Genes are given as human symbols even where the study used another organism, and not in the table's order.

Column: nihms-2061856.nxml-Table_1-Disease
Genes (42): DSP CALM1 JPH2 LMNA MYBPC3 TRIM63 ACTN2 KCNQ1 NEXN DSC2 MYL3 KCNH2 JUP MYL2 ALPK3 VCL SLC4A3 SCN5A FLNC CASQ2 CSRP3 DSG2 PLN BAG3 TPM1 FHOD3 RBM20 KCNJ2 CALM2 ACTC1 MYH7 PRKAG2 TRDN TNNC1 TMEM43 DES CALM3 TNNI3 CACNA1C TNNT2 KLHL24 TECRL
